Paper: PMC10156747
Gene lists read by software from the paper's tables and supplementary files (Rummagene). Names were converted to human gene symbols, whatever the organism studied; row order is not kept.

Column: 41419_2023_5827_MOESM7_ESM.xlsx-CELL_TYPE_SPECIFIC_GENOMICTARGE-GENE_SYMBOL
Caption: that are predominantly expressed at each of the cell clusters is documented in Table **S2**  Table S2
Genes (140): KHK, STRADB, SNX5, UPP2, PIMREG, PHB1, SERPINI1, AKIRIN1, TGIF1, TRAPPC6A, CNKSR3, TMBIM6, PRR11, SMC2, AKAP1, RNF186, NAA20, PEPD, STT3B, MCCC1, DIAPH3, NEDD4L, MRPS18B, MFAP4, SORBS2, CDK1, PRC1, ZBTB20, NRP2, MTTP, KPNA2, COL1A2, SCO2, STAT1, SDHB, FBXO34, HES1, EZH2, COX20, ASB9, ARHGAP24, CENPF, ALDH1L1, CALM3, LAP3, MEST, SPOCK2, ANO3, MED15, ZNF704, KLHDC2, SLC12A6, GAREM1, TMCO4, SSX2IP, TMED2, FIGN, ESCO2, ACSM3, DCAF6, AFTPH, CCNC, EPCAM, HOXD8, BBS12, SPATA7, PRPF4, FGGY, PKP4, APEH, NOCT, MDH1, PANK1, CAPZA2, SLC2A11, METTL9, TPD52L1, SLC7A9, LRRC1, WDR12, ACO2, SLC51B, HEXB, SPATA17, ADAM10, RSPH1, FLRT3, RMND1, CCDC30, DIAPH1, GLOD4, OXCT1, NDUFA5, DCUN1D4, DYNC2I1, HMGB2, MAGI2, FBLN1, PTPRD, EPHA4, LURAP1L, FHL2, DOCK8, CFAP251, BCAS3, KIF11, ATP5PF, KCNH2, CHAF1A, KIF22, PBK, FBXO5, KIFC1, CD24, TUBA1C, FUZ, TUBA1B, ZNF770, TMEM184A, SIPA1L1, REPS2, CKS2, CNDP2, MSL1, PLAC1, TRABD2A, NRXN1, CITED2, MBP, SMC4, ATP1B1, VEGFA, RACGAP1, TRIB2, HSPA12A, LBH, WWC1, HSPD1, CENPU, SAMD15
